Paper: PMC5574879
Source: Rummagene, which extracts columns of genes from supplementary tables. Genes are given as human symbols even where the study used another organism, and not in the table's order.

Column: fnagi-09-00282.nxml--Unnamed_0
Caption: synthesis and quantitative real-time polymerase chain reaction (PCR) were described previously (Tang et al., 20**1**)  Primer sequences for real-time polymerase chain reaction (PCR)GAPDHIL-1βTNF-αTGF-βCCL2CCR2CCL3CD86CD206Arg-1TLR4
Genes (7): CCL3, TLR4, CCL2, CCR2, CD86, MRC1, GAPDH
